Paper: PMC11254506
Gene lists read by software from the paper's tables and supplementary files (Rummagene). Names were converted to human gene symbols, whatever the organism studied; row order is not kept.

Column: mmc2.xlsx-Supplementary_Table_2_cCREs-Unnamed_2
Genes (52): RBM25 NCOA3 SIN3A BCOR RFX5 ZNF217 JUND SMARCA5 CTBP1 NR3C1 ZNF687 CTCF FOXA2 GATA3 RCOR1 TCF7L2 JUN SMARCE1 TRIM22 NFE2L2 GATAD2B ZNF24 FOXA1 DACH1 CUX1 REST BCL3 ZBTB33 SP1 ATF2 ZKSCAN1 ELF1 FOSL2 CEBPB ATF3 EMSY NFIB DPF2 NFIC TP63 TCF12 SMC3 MTA1 USF2 CREB1 FOS RAD21 ZMYM3 ESRRA TP53 PKNOX1 MAFK

Column: mmc2.xlsx-Supplementary_Table_4_Corr-Supplementary_Table_4_Correlation_with_PSG8-AS1_of_genes_in_PSG8-AS1_WGCNA_module; mmc2.xlsx-Supplementary_Table_4_Corr-Unnamed_1
Genes (266): ADIPOR2 PRR18 MYO1D SYNJ2 POPDC1 IPO13 PLP1 PLXNB3 C1orf198 FGF1 KDSR TP53TG5 ERBB3 CCDC152 TTYH2 DNAH17 TMEM278 MAG RTKN TCFL5 NINJ2 TJAP1 GIPR ABCA8 DST SLC27A6 ATP11A GSN ATP10B CPM LAMP2 UGT8 PTPDC1 CYP27A1 DEPDC7 STEAP1B FOXO4 SEC14L5 ZFP57 DNAJC22 CMTM5 QDPR TMEM125 LIPA FAXDC2 TF CLDND1 BACE1 CAPN13 LITAF PXK SGK2 TMC6 BCAS1 CFL2 NKAPL MYO1E SLC44A1 AKAP3 CNTNAP4 DEPTOR CARNS1 C21orf91 USH1C WIPF1 RHOG ARHGEF37 VAMP3 NXPE3 RNF13 CAPN3 MAP7 TESK2 MAL SLC48A1 KANK4 MTRR HHATL GREM1 C10orf90 RNASE1 PRR5L MBP TSPAN15 SLC35D2 S1PR5 TACSTD2 SEPTIN4 TMEM87A FOLH1 CNTN2 RHBDL2 NT5DC1 GLDN CERS2 CAPN9 TJP2 SLC13A3 SGK3 PKP4 FA2H PLEKHH1 MTURN MYOT PLPP2 CRYBG3 GPRC5B EFNA1 TMEM63A FNTB CRYAB PLEKHB1 PRIMA1 FKBP15 SPTLC2 FAM53A DYSF PPFIBP2 LAMP1 ABCA2 MAN2A1 ABCG1 TP53INP2 ADAMTS4 CPA2 KIF13B RASGRP3 DYNC1LI2 ALAD PRRG1 CD22 RHOU NSRP1 KCNJ2 SLC5A11 CPPED1 TMEM273 KIF1C GPR37 TRAK2 NUDT16 SREBF1 IP6K3 LIPE SYNE3 TMEM139 ANKRD40 TRPM6 CNP PADI2 DOCK5 RNF214 ENPP6 USP54 TMC7 NPC1 PLOD3 ACSM5 SGMS2 LGR5 ERMN SMIM5 LDB3 THBS2 FAM178B PIP4K2A DAAM2 MOSPD2 WNK1 PAIP2B SHROOM4 ICOSLG PCSK6 ABCA6 APOD ENPP2 MYRF DAPK2 HSPA2 ASPA SH3TC2 EDIL3 PIEZO2 ANLN CNTF MITF EVI2A KLK6 SLC45A3 CNDP1 SPART DOCK10 ERMP1 TMEM144 CDK18 HAPLN2 FAN1 NIPAL4 GPR62 HPN CPS1 MINDY1 TMEM235 DBNDD2 PDE8A KIAA1755 GJB1 TMCC3 CHURC1-FNTB PTP4A2 HIPK2 GLTP PHLDB1 SEMA3B ELOVL1 GJC2 ZFYVE16 TMEM31 CHST6 CNDP2 DRC11 MOBP SLC31A2 GALNT15 TMEM140 CLDN11 AZGP1 HHIP PLEKHG3 P2RX7 SRPK3 LACC1 PLD1 LRP2 PMP22 SLCO1A2 FBXO7 MAP4 SELENOP KIF6 LPAR1 KIZ PLAAT3 ATG4C GPBP1L1 SLC12A2 COL9A2 RBP7 MOG SLC6A9 TRIM41 CTNNA3 GALNT6 EFHD1 TARS3 PDE6B ENDOD1 SEMA4D TTLL11 CPOX CA14 CDC42EP1 DMRT2 PLLP CERCAM ADAMTS14
